Paper: PMC6515684
Gene lists read by software from the paper's tables and supplementary files (Rummagene). Names were converted to human gene symbols, whatever the organism studied; row order is not kept.

Column: 13148_2019_Article_670.nxml--Relevant_gene_symbol
Caption: dataset were adjusted by M-value transformation and the empirical Bayes approach (ber R package) [**1**]  Characteristics of the seven-CpG panelCCDC86AP3M2NCOA4C4orf17TREM2HSPB2HCP5
Genes (6): AP3M2, C4orf17, CCDC86, HSPB2, NCOA4, TREM2
